Paper: PMC7767976
Source: Rummagene, which extracts columns of genes from supplementary tables. Genes are given as human symbols even where the study used another organism, and not in the table's order.

Column: Table_2.XLSX-Supplementary_Table_S1-Unnamed_1
Caption: cycle as seven steps of anticancer response. Second, we selected T cell–related gene signatures (**Supplementary Table S2**)  Click here for additional data file
Genes (125): TLR3, CCL3, ICOSLG, IFNA4, IL1B, ICOS, CD40, PRF1, HSPA2, IRF5, IL2, IFNA17, CX3CL1, TNFRSF14, CCR7, MICB, CD48, IL12A, CALR, CXCR5, TNFRSF25, CD247, CD2, IFNA8, IFNG, TLR5, HSPA1A, TLR4, TIMD4, CCL4, IFNA5, IL1A, RAET1G, SLAMF1, CCL20, CRTAM, TNFRSF8, CXCL9, B2M, HSP90B1, SLAMF8, CCR5, HSPA8, HAVCR1, RAET1E, HSPA12B, CD70, CXCL10, IFNE, IFNW1, TAP1, HSP90AA1, IFNA2, IFNA16, TLR10, TLR6, HSP90AB1, IL12B, HSPA1B, GZMB, IFNA13, HLA-A, CXCR3, CXCL16, TNFRSF18, TP53, HMGB1, HSPA13, CD3G, HSPA4, TLR2, HSPA14, SLAMF7, ANXA1, TNFRSF9, HSPA5, CCL5, CD58, IFNB1, PDIA3, CD3E, TNFSF4, CCL21, IFNA6, HSPA12A, CXCL13, CXCL11, TNFSF8, IFNA1, CD28, NT5C, TNFSF18, CCL19, TNFSF15, CD27, KLRK1, ITGB2, SLAMF9, CD226, TGFB1, TNFRSF4, STAT1, TLR8, TLR9, KLF2, SLAMF6, IFNA14, HSPA9, TNFSF14, TLR7, TLR1, MDM2, IFNA21, TNFSF9, MAGEA4, TNF, BIRC5, IL10, CADM1, CD3D, IFNA10, CD40LG, MICA, HSPA6, IFNA7

Column: Table_1.XLSX-Supplementary_Table_S1-Table_S1_The_CNA-related_driver_genes
Caption: 361 gains and 1,240 deletions in the recurrently altered CNA regions (Figure 1A and **Supplementary Table S1**)  Click here for additional data file
Genes (1504): DDX10, CHMP7, PDCL, EYA3, SFSWAP, GOLGA2, SHC1, CHCHD3, SENP5, RHCE, PPP3CC, POLG, TMEM17, MAP3K7, CTNS, CDC40, KLHDC2, UBE2V2, QRSL1, INPP5E, RILP, MCUR1, RBPMS, SERP1, FANCC, GOLGA1, LIG4, TOR1B, MSANTD3, MMS22L, DAPK3, UBE2G1, CUL1, KIF1C, PSMA3, TUBGCP2, B9D1, ANKRD10, TMEM222, CPNE3, SBNO2, ANKRD6, DCUN1D2, RYK, RBM18, PDS5B, DERL2, JMJD8, SSR1, EFNA4, ACTR10, ASB1, TP53, LRRC47, DDHD2, RABEP1, ARMC2, UBN2, PAK2, RAD51D, ZFAND1, SCARB2, MDH1, DOT1L, GNG10, SUPT20H, CHMP5, RAE1, NELFB, TUBGCP3, RPL7, HADH, TMEM68, THAP6, SHPK, ZBTB7B, TOGARAM1, PIAS4, EHMT1, LRP2BP, MINK1, FZR1, TNFSF10, INF2, RAN, NUP153, GOPC, ZC3HC1, TUBG1, GDPGP1, NBN, DHX33, PPP2R2D, METTL2B, PPP4R2, HDDC3, MRPS28, VAV2, TRAPPC4, BCCIP, ZNF148, GSTK1, TOPORS, PSMD2, SENP2, PRPSAP2, YTHDF3, ANKFY1, ASTE1, NOP9, TMEM64, LAMP1, METTL16, SLC9B1, RPA2, MRRF, TMEM50A, WDTC1, REPIN1, TMEM237, SDAD1, ZDHHC12, KAT6A, DHDDS, RSRC1, RAB2A, ZCCHC17, LIAS, MRPL13, TBC1D13, PPM1K, TOX4, CASP6, ADNP, MED11, VIRMA, VCP, AP2M1, TSPYL1, STUB1, PTGES2, EFTUD2, PSPC1, RWDD1, ANAPC2, SMIM13, NUDT2, NAA38, ACTL6A, BAG1, REEP4, MKS1, CEP85, COPS5, MYC, APRT, MTRES1, PCID2, PSME3, TTLL11, RAB7A, INPP5A, C2CD2L, RAP2A, HPS3, MTBP, CDKN2B, PEX2, PYGO2, USPL1, PRPF4, GEMIN2, MIS12, DCTN3, RANBP9, PSMB7, ALDH3A2, NUDT9, TPMT, ZNF654, TIRAP, CGRRF1, HMGN3, RUNDC1, CNP, GPATCH3, CEP70, TM9SF2, STAT5B, POMP, KXD1, TGDS, RHOT2, USP12, GATAD1, NGDN, BSDC1, MRPS33, CIRBP, COMMD2, C1QBP, PIK3CA, NFIC, GOLPH3L, HYOU1, JKAMP, ALPK1, RTF2, ARHGEF40, C17orf100, INCA1, GSK3B, DLG1, ZBTB25, ALG2, PLPBP, MAX, RNF38, TOMM5, ANKRD46, CXCL16, UBAP1, ZBTB10, SLC9D1, PAK1IP1, TLCD2, ENSA, FYRD1, UBR5, ZNF777, USP20, TMEM39B, MKLN1, RABGGTA, LDLRAP1, MOB1A, CTDNEP1, YJU2, GRN, NFRKB, NTMT1, GLE1, MRPS18C, ZBTB44, ZDHHC18, ECT2, MTFR1L, SLC39A3, ZNF207, UCK1, BMP1, LRRC8A, WDFY3, MAPK7, POLR1D, CEP170B, ERP44, SNAPC1, NFKBIA, ZBTB34, ZNF77, CLDND1, MDN1, SKIL, PNO1, LSM12, ATG5, SEC24B, CERK, MCMDC2, SLC12A7, GTF3C6, MED16, TAF12, PMPCA, ATP6V0A2, TEX10, STK25, PSMD11, TUBB4B, FBRSL1, ATP6V1D, POLB, KCMF1, RAP1GDS1, DCBLD1, PAFAH1B1, VPS11, MLLT6, GTF2E2, MAK16, DHX8, UROS, AIMP1, ZNF706, PPP2CB, G3BP2, POLR2A, GSR, DTD2, CAPZA2, TIFA, RAB14, FBXW5, PKD2, DDX52, CCDC50, STAU2, GNA11, PEF1, PRP4K, DNAJC11, MPHOSPH8, NCBP1, DDO, MYNN, APEX1, RCCD1, AZIN1, SPAG7, UBE4A, POLR2K, BNIP3L, SNRNP27, DCAF11, PDIK1L, MFN1, PPM1A, ENY2, PARL, SSBP1, NOL9, SUZ12, POLR1E, CHPF2, TNFRSF10B, UBE3C, DDX55, TXNDC17, SIRAL1, MTG1, DBR1, CNTROB, COX7A2, HOOK3, RCC1, TBCCD1, COPG1, APTX, JARID2, SDC2, CPQ, PPA2, TINF2, PHF2, CIZ1, RCHY1, ZHX2, IFT54, CASC3, BICD2, EIF3H, TSPAN33, GOSR1, AARSD1, ELOC, RMDN1, RIOK1, PLAA, RTRAF, NSD3, KPNA6, NAAA, PLGRKT, SHOC2, TPRG1L, NUP50, TMEM101, KIF13B, WRN, MBIP, PCMTD1, GTPBP10, GCC1, POFUT3, C19orf25, NDEL1, MED27, EIF2S1, CYB5R4, ARHGEF12, KTN1, TAF15, STRBP, PM20D2, ADCK2, SGTA, NSMCE2, BRMS1L, CALD1, SUGP2, LAMTOR3, HECTD1, BRF1, DNAJC8, TTC19, GMPR2, MED31, DPM2, GALNT11, UNC45A, SNX3, PPP2R2A, EIF2A, BRD10, LARP7, COQ3, BNIP3, CENPP, TOR1A, MICU2, METRN, UGGT2, ACSF3, BBIP1, BRAF, KLC1, SAMM50, ZNF778, ZNF232, SORBS3, LYN, MAN1B1, RPL36AL, ANKRD11, SLC20A2, ABCB8, ZNF638, LRR1, HMGN2, MPDU1, SYF2, CDC34, KCTD9, UBXN7, PIK3CB, VPS25, CHCHD7, OSGIN2, SECISBP2, RFX3, RGP1, BAG4, OSTC, MTDH, LYPLA1, EXTL3, TAX1BP3, TEX261, MTRFR, PSTK, SEC61B, IRF2BP2, FHIP2B, SOCS4, RWDD2A, FARP2, PRKDC, TIAL1, VCPIP1, SELENOT, HNRNPK, NAT1, BUB3, SMPD2, LSG1, CAMSAP1, WASF1, KLHL28, WIZ, DMAC2L, DAAM1, ERLIN2, WIPF2, NF1, BACE1, VTI1A, ZBTB41, TMEM260, TMUB2, ZBTB4, UFM1, KIAA0753, RNF6, MTIF2, INTS12, ZUP1, MET, RAPGEF1, ZHX1-C8orf76, PITPNA, IKZF5, RPL26, SGMS2, EPB41, PIGO, SEC31A, CHMP2B, TRAPPC6B, MED30, POLRMT, KHNYN, ZNF202, COASY, PRDX3, SNAPC4, FOXO3, DORIP1, MAP3K13, CCAR2, ZBTB48, KIF13A, PDLIM2, RAD21, DECR1, KLHL8, NHLRC2, EIF4E, INTS9, NAA35, TMEM259, TDRD7, POMT1, ERICH1, RPL7A, EIF3I, SMARCA2, SSNA1, CACUL1, EBAG9, SUPT16H, TYW2, AP5M1, ASPH, TMEM234, VAMP3, KDM1B, ZBTB5, EXT1, TIGD2, NUDCD1, TMED2, PUM2, ETAA1, EPN2, TMEM102, IARS1, NPAT, UBE2R2, SPIDR, TLN1, ARRDC1, NBR1, EFNA1, APBA3, FPGS, TTC5, RHEB, PIEZO1, SENP6, ELP5, ATE1, RBM28, DVL3, VAMP2, PGM3, MIA2, MRPL57, WRAP53, TRMT10B, LYRM4, LSM8, AP4S1, ZNF277, NDRG2, SLC35A1, UBE2I, MAPKAP1, NDUFA10, DOLPP1, MECR, RETREG3, CDK19, GINS4, AKAP9, CRK, SDHD, TNPO3, DVL2, FKBP3, TERF1, AFG1L, SAV1, RNF126, DNAJA1, RNGTT, TMEM170B, SMIM8, CHMP4C, SGK3, KCTD11, VPS33B, CISD2, WDR90, GALNS, TXLNA, RFC4, C2orf68, NANS, GABARAP, ASB7, RC3H2, GPR157, ANTXR2, WDR53, SURF4, MTX1, RB1CC1, YWHAE, CARS2, ZDHHC20, C1orf174, ALG5, BLOC1S5, CGGBP1, SLC44A1, CCDC43, USP39, FNDC3A, TRMT5, ZBTB43, BRF2, ISCA1, UTP23, XPO4, PCCA, NKAPD1, RPUSD1, SNX14, KLHL9, STRN3, ARF5, FBXO34, AKAP8L, R3HCC1, SFXN4, ATG14, HACE1, ZMYM2, APLP2, THAP9, STOML2, FKTN, FHIP2A, CHRNB1, EIF3E, RIC1, VEGFA, PIGW, AGAP3, WDR24, NUFIP2, SMARCE1, CHD7, SAMD4A, UFL1, TSPYL4, DOP1A, LRRC69, CDK12, AKAP8, RNF207, KIAA1958, ZNF212, USO1, SRP54, COA3, STK11, RNF26, NTAQ1, RPL30, GMPS, LMBR1, PSMD5, CNIH1, HAUS6, PABIR1, DPP9, ZMYM5, SSBP4, RAB40C, NFX1, TMTC4, THAP3, RPS20, TMEM161A, ACOT7, ZNF79, G2E3, NHLRC3, ATG3, ACAD8, RNF32, ADAM9, CRAT, ABHD17A, SELENOS, DNAJA2, DNAJC7, MTSS1, MTMR4, PFAS, RAB11FIP2, STARD3, LRRC28, FAM204A, MTMR6, FERMT2, DENR, NOC4L, GAPVD1, DHX36, DBF4B, DHRS11, NAA50, SEC23IP, DENND1A, ARPC5L, PIGV, INTS8, RAB5C, DEK, HSPH1, JAK2, TCEA1, ABITRAM, MRPL15, XPO7, MTIF3, SNX25, HDAC2, SRSF4, CSNK1G2, MAN1A1, PIGX, WDR5, PSMC6, FAM120AOS, FAM3C, DUSP3, SNRNP40, IKBKB, PLEKHF2, BPGM, TRAPPC1, DPM1, NUP54, CDK9, FASTK, VCPKMT, NOM1, SLC4A2, CYP4V2, DCTN6, URM1, HELQ, THAP1, MTERF1, WASHC5, FAM91A1, POLE3, SURF6, MAP4K5, FNTB, ATP5IF1, KRTCAP2, GGH, WRAP73, EXOSC2, EIF2B5, ASH2L, NR2C2AP, ARMC1, HIPK2, SMU1, INVS, PSMB6, SLC35B3, E2F5, DNAJC3, RPAIN, WWP1, PPP1R13B, DPH7, CUL5, EPC2, RYBP, XPA, ATP11A, SOS2, ZSWIM7, ZNF555, UTP6, C9orf85, CWF19L2, SLC25A11, DNAAF2, FEM1A, PARP2, PAFAH2, CNBP, TRAPPC2L, HERC6, ZNF572, SPTLC1, UBA5, SND1, TRIM32, ARFGEF1, NIPAL2, REXO1, ATP6V1G1, CHD3, ZZEF1, ING1, ABCF2, CSPP1, ARHGEF7, BMP2K, ANKRD37, MRPS2, IPO5, BPHL, MLX, C9orf40, CCDC25, UBXN6, CDK8, SDCBP, ATP6V1A, LACTB2, CRTC1, SCFD1, CNOT7, DENND1B, CDV3, NDOR1, FARS2, PEX26, LRCH3, SEC63, STK3, KDM4B, RHOBTB2, RBM7, ATP2C1, TRIQK, RAD23B, GBA2, ZNF786, AKAP10, SMARCAD1, ZNF554, PLD2, TET2, ZNF189, VPS37A, REXO2, NCOR1, FNTA, ASB6, ENTPD4, PICK1, CDC37L1, CDPF1, ATXN7L3, ZFP64, RABGAP1, PTAR1, NLRX1, MPND, PEX13, HDAC1, NCOA2, UBQLN1, GOLGA7, MYO1C, ARCN1, AGTPBP1, CHD2, MRPL1, PAN3, RHOT1, C10orf88, NGRN, NDUFA8, GRTP1, MSL2, LRATD2, WDR81, ABHD13, C8orf76, TIMMDC1, AFF1, B4GALT4, NUP214, SIDT2, POGLUT2, NFU1, ZFYVE21, SDR39U1, PTDSS1, PREP, RNF7, ENTR1, MRPL35, BACC1, PAFAH1B2, AATF, SMC5, FUBP3, UQCRB, UBE3D, EAPP, HMBS, TUBG2, OPA1, PTP4A2, ARF6, WRNIP1, PPP2R5E, MRPS11, EXOSC3, RNF20, PROSER1, CDKAL1, NDUFAF6, PDCD10, MNAT1, AKT1, CEP162, NSMCE4A, RNF122, IMPA1, AK9, RNASEK, PCM1, RFC1, USP45, TMEM250, NDUFB6, SLC25A37, NAA30, TBCK, NOL8, PRR5, DPAGT1, ZW10, FAM110B, CD164, GTF3C4, DSP, PSMA6, DDX51, EIF4A3, SIK3, NOL7, OTUD6B, UBXN2B, UBAP2, SRR, PEX12, UBL3, ICMT, ACADVL, CNOT6L, COPS4, UBE2F, TRUB2, CCDC124, TMEM70, TMEM65, SGSM2, AP3D1, CHURC1, TRMU, NDUFS7, CEP63, CEP78, PEDS1, ATM, ELP3, PRKCI, NDUFB9, RANBP6, DCST2, FIG4, ENO1, TADA2A, SLC25A51, HMG20B, PHF13, PRXL2C, TMEM14B, NKIRAS2, CDK5, ZNF746, TSC1, MRPS23, CEP57L1, AP3S2, CNOT4, RRM2B, DFFB, RIPK1, PAXIP1, EEF1A1, RNF214, DCUN1D1, ABRAXAS2, DHRS7, TMEM203, COPB2, ING3, PPP1R3E, DEPTOR, NRL, TP53INP1, YTHDF2, TFDP2, ZNHIT3, DCAF13, PSMD3, PITPNM3, PACS2, SH3GL1, DNAJC13, CCDC40, NOL6, STX12, EDRF1, GPR107, HDIP1, TMEM14C, PSMG4, ITFG1, C4orf36, COPE, ZNF2, SCAMP4, ATP6V1H, ST7, AK3, ATP6V1C1, TACC1, CTU2, EMC6, DCAF10, WDR18, CCNC, FYTTD1, PIP5K1C, NEURL4, KPNA5, RRS1, DCAF12, DERL1, AKIRIN2, RBM48, SLC25A32, TRAM1, FBXL4, YWHAZ, LIG3, POP1, PPP3R1, PDLIM5, ZC3H18, USP28, METAP1, FBXW2, ZBTB26, PHACTR4, MACO1, FBXO33, N4BP2L1, MTERF3, KRIT1, WASL, ZNF282, NUP205, GTF3C5, SLC26A11, RRAGA, SESN1, NUDC, TTC23, BIN3, EP400, LEPROTL1, RBIS, SENP3, TMEM209, COPRS, SYNCRIP, CYB5D2, AGK, LNX2, DNAJB14, CDC26, OXA1L, FXR1, LYRM2, SNF8, LSM1, ASAH1, SARAF, SNX16, DOCK5, GATAD2A, EMC2, SBNO1, RBM23, BRI3BP, SRSF12, TRMT10A, CCT4, MKNK2, ITGAE, MAPK1IP1L, DSCC1, ACTR3B, ZHX1, ZMYND15, GTF3A, C9orf78, FARP1, MRPL45, MAU2, HEXIM2, RTN4IP1, RNF170, DUSP28, OSTM1, ATAD2, UBAC1, ZNF639, RNF139, TTI2, SNX19, GKAP1, MICU3, CLCN2, SMIM19, MTA1, CAAP1, ABCF3, PPP1R8, WDR5B, PTPN3, CSTF1, DCTN1, CDYL, IFT88, EIF1, CCNI, ERCC5, ABHD17B, ATP6V1B2, ZCCHC7, PUM1, AHDC1, TRIM35, RAB2B, ZNF664, ALG9, EXOC5, RNF168, QSOX2, PPP3CA, ANP32B, PPP6C, ZNF101, KMT2C, ZNF800, NUB1, MAP3K14, TSTD3P, OSGEP, NCBP2, NDUFA5, FKBP8, ILKAP, CALU, EEF1AKMT2, RMI1, C17orf75, RPS6KA1, TMEM38B, ZPR1, GNAQ, COX6C, REXO4, ACTR2, SUGP1, RPF2, UFSP2, AASDHPPT, PSMB1, AP3M2, MYBBP1A, DNAJC25, CREB3, SOCS7, TBC1D31, KLHDC10, VPS26B, AP1AR, SQLE, COPG2, VEZF1, SET, COG6, DNAJB6, MTFR1, INTS10, BET1, RPA1, CEP41, BUD13, FBXL20, NEMF, STT3A, MRPL3, PEX1, GAA, LTB4R, CDC50A, FAM76A, VPS35, AOPEP, STK24, IBTK, TMUB1, ANKIB1, HNRNPD, ULK1, TNFRSF10D, ELL, ORC3, CYRIB, DUSP11, CEP85L, CIAO3, NUP88, POT1, LRRC37B, MPZL3, PON2, PFDN4, ACIN1, OSTF1, MED24, MCM9, CUL4A, ECPAS, R3HDM4, NUS1, MRPL50, UBXN8, UHRF2, PABPC1, IFT74, SYNRG, RAD51C, B4GALT1, PTK2B, PNISR, MSL1, C3orf38, MKRN1, SLC39A14, NHLRC1, TBC1D22A, ESCO2, TICAM1, GPN2, DENND11, FXR2, PNRC1, PCNP, PIP4K2B, SMAP1, NCOR2, FAM120B, STAMBP, MED1, SAP18, UBE2H, IMMT, PLA2G12A, MYO19, TATDN1, CEP104, COQ2, MANBA, ZNF484, RERE, CDK5RAP2, INIP, NFKB1, PARK7, NSRP1, BIVM, INPP5K, HMGB1, FAM133B, TCF7L2, SLC50A1, PBXIP1, UBE2Z, ZNF398, DDX31, MRM1, TFG, TEX30, TNFRSF10A, DPY19L4, NDUFAF4, ZDHHC6, EXOC4, KPNA4, CACTIN, ASF1A, SGPP1, EIF2B1, ZMYND19, TBL1XR1, STYX, PUS1, PMVK, PFN1, TPP2, GLRX3, GHDC, EIF5A, AURKA, TTF1, ATP13A1, EEF2, COPS8, TGS1, GTF2H3, LETM2, NUP188, ZBTB24, SETX, RABL3, PIP4P1, TMX1, DDX49, GMFB, ZBTB6, DOLK, FKBP15, N4BP2L2, SMYD2, TEFM, ARGLU1, KIAA0586, SNTB1, XPNPEP1, RIPK2, ASCC3, SMNDC1, MPV17L2, IFRD1, ZNF862, KAT2A, UBE2J1, UBAC2, PLEKHA1, MTAP, SNX30, MNT, SNRNP48, AHCYL2, ERCC6L2, KLHL21, RARS2, QNG1, RAB11FIP1, RFK, TPD52, ZNF830, ARID4A, TESK1, USP13, TLR3, HINFP, DCAKD, TGFBR1, CSE1L, NT5C3B, DET1, BPNT2, PDCD4, UBE2D3, CWC25, MCMBP, FAM8A1, MTERF4, CKS1B, EZH1, MTO1, BAG3, CTC1, PSIP1, HEATR5A, UPF1, EXOSC8, MOCS3, HDLBP, WASF2, SIRT5, TRNAU1AP, FLAD1, ZBTB7A, SPPL2B, DHX37, GGNBP2, DDX6, PHIP, UBE2W, SUPT4H1, L2HGDH, ZDHHC2, ALKBH8, TM9SF1, CYREN, VDAC3, RNF167, TMEM218, TENT5A, FAM120A, PIK3R4, CHD8, KDM6B, FAM135A, PHF23, WDR89, ARMC8, CEP164, RALGAPA1, PARP4, ZER1, MED18, ZBTB42, CLUH, HDGFL2, LMBRD1, AMD1, MAN1C1, PRPF8, PTPN1, HMBOX1, CAMTA2, PCYT1A, NMT1, FMC1-LUC7L2, HOMEZ, MIPEP, STX8, TM2D2, ODF2, BTBD2, SNAPC3, METTL17, FBXO45, SMYD4, POLR3D, CEBPD, AP2B1, RPUSD4, SEC16A, SHQ1, SNX4, PDSS2, EI24, TSR1, ATXN10, SH3GLB2, KMT2A, MED22
